Gene lists read by software from the paper's tables and supplementary files (Rummagene). Names were converted to human gene symbols, whatever the organism studied; row order is not kept.

Genes (10): AFM, ALB, CALB1, CYP27B1, CYP2B6, G6PC1, PCK1, PLG, SLC22A8, SLC27A2
Column: fphys-13-914382.nxml--Gene_symbol
Caption: in the control group were lowly expressed in the MN group. Table 1 and **table 2**  Top 10 down-regulation differentially expressed genes in MN groupG6PCCALB1SLC22A8ALBAFMPCK1CYP2B6PLGCYP27B1SLC27A2

Paper: PMC9263269
